Gene lists read by software from the paper's tables and supplementary files (Rummagene). Names were converted to human gene symbols, whatever the organism studied; row order is not kept.

Genes (19): ACTA2 ADGRG5 BGN CACNA1S CD27 COL3A1 DPEP3 HAND1 HSPB2 IER3 MFNG MT1G NFIX PLA2G2C S100A6 SLC43A1 TCERG1L TNMD TSHZ1
Column: mmc2.xlsx-Table_S1-Table_S1_Differentially_expressed_genes_between_isogenic_F-iPSC_and_B-iPSC_lines
Caption: (T55B- versus F-iPSCs) differentially expressed genes between the isogenic iPSC lines (Figure 1D and **Table S1**)  Table S1. Differentially Expressed Genes between Isogenic F-iPSC and B-iPSC Lines, Related to Figure 1

Genes (11): APLNR COL3A1 CST1 GPC4 HAND1 LDOC1 LEFTY2 MSX1 SLC15A4 SOX18 TCERG1L
Column: mmc2.xlsx-Table_S1-Unnamed_1

Genes (152): ACKR3 ACTA2 ADAMTS9 ANKRD1 ANOS1 ANXA1 ANXA2 APLNR APOA1 APOA2 ARHGDIB ARID5B ASB9 BAMBI BEX2 BGN BNIP3 CCDC3 CDH11 CHCHD2 CHGA COL1A1 COL3A1 COL4A1 COL4A2 COL5A1 COL5A2 COL6A3 COLEC12 CRYGD CST1 CTHRC1 CUZD1 CXCL5 DACT3 DOK4 DPEP3 EMP1 EOMES FAM24B FAM89A FLNC FMOD FOXC1 FOXQ1 GATA3 GBP4 GNG11 HAND1 HAPLN1 HOXA5 HOXA6 HOXB2 HOXB5 HOXB7 HOXB8 HOXC8 HOXD11 HTRA1 ID2 IFI16 IFTAP IGFBP2 IGFBP7 INKA1 IRX3 ISL1 ITGAV KCTD20 KIFAP3 LAMB1 LCP1 LDOC1 LEF1 LGALS3BP LHX1 LIPG LMO2 LOX LRRC32 LRRN4 LUM LYL1 MESP1 MSX1 MSX2 MT1F MT1G MYOM2 NFIX NKX2-5 NLRP2 NNAT NPPB NPTX1 NPY NR2F1 NR2F2 NRP1 OAF PAPPA PCDHB5 PDGFRB PITX1 PLA2G4C PLVAP PRRX1 RARRES2 RASGRP3 RGCC RGS1 RGS5 RHOBTB3 RSPO3 S100A10 S100A6 SAT1 SERPINE2 SFRP1 SIPA1L2 SLC15A4 SLCO2A1 SMAD6 SNAI2 SOX17 SOX18 SRPX2 SVEP1 SYT11 TCERG1L TFPI2 TGFBI TM4SF1 TMEM119 TMPRSS2 TNFRSF1B TSHZ1 TTR TUBB2A TWIST1 TXNIP UPK1A VIM WLS WNT3A WSB2 ZNF467 ZNF471 ZNF559 ZNF560 ZNF649 ZNF667
Column: mmc2.xlsx-Table_S1-Unnamed_3

Genes (145): A2ML1 ABHD12B ACTA1 ACTG2 ACVRL1 ADAD2 ADAMTS9 ADGRA2 ALG11 ALPK2 AMHR2 ANO1 ANXA1 APLNR ARHGEF35 ARMH4 ARSL ATP5MK B3GLCT CALCR CCDC152 CCDC169 CER1 CES1 CHURC1 CIDEB CIMAP1D CLC COL5A2 COL6A3 COLEC12 COX7A1 CRYAB CRYBB2 CTAGE6 CTCFL DDIT3 DDTL DKK4 ECM1 ECRG4 EDN1 EOMES EPSTI1 FAM89A FCGBP FOXC1 FOXQ1 GAD1 GLIPR1L1 GRP GSTM1 GSTT2B GYPB HAPLN1 HLA-DPA1 HLA-DRB1 HOXB2 HOXB5 HPGD HSPB2 IDO1 IGSF5 IZUMO2 LHX1 LIX1L LOX LOXL4 LPCAT2 LRIG3 LRRC32 LRRN4 LUM MAP3K8 MDGA2 MESP1 METTL27 MFF MIXL1 MX2 MYL7 NANOG NLRP2 NNAT NPPB NR2F1 NRP1 NRP2 OR52A1 PAPPA PCDHB5 PCP4 PCSK9 PDGFRA PENK PGA5 PGAM2 PKIB PLA2G2A PNPLA7 POMZP3 PPP1R17 PTH1R RGCC RGS5 RGS7 RIN2 RPH3AL RPL22L1 SCG2 SCRG1 SEC14L4 SLC39A8 SLC47A1 SLC7A14 SLCO2A1 SLFN11 SLFN13 SNAI2 SOHLH2 SOX15 SOX17 SP5 SPP1 SRPX2 SVEP1 TBX2 TBXT TM4SF1 TMEM163 TMEM88 TRIM61 TSPAN10 TTLL6 UCMA USP36 WARS2 WLS WNT3A WNT5A ZNF177 ZNF248 ZNF558 ZNF559 ZNF560
Column: mmc7.xlsx-Sheet1-Table_S6_Identification_of_167_differentially_expressed_genes_between_the_isogenic_iPSC_groups
Caption: identification of 167 differentially expressed genes between the isogenic iPSC groups from different donors (**Table S6**)  Table S6. Identification of 167 Differentially Expressed Genes between the Isogenic iPSC Groups, Related to Figures 3A and S4

Genes (875): A2ML1 ABCA1 ABCA3 ABHD12B ACKR3 ACSS1 ACTA1 ACTA2 ACTG2 ACTN3 ACVRL1 ADAD2 ADAMTS9 ADAMTSL2 ADGRA2 ADGRE2 ADGRG6 ADGRL4 AFAP1L2 AFP AHSP AJAP1 ALDH1A2 ALG11 ALK ALPK2 AMH AMHR2 ANKRD1 ANKRD37 ANO1 ANXA1 AP5Z1 APCDD1 APLNR APOA1 APOA2 APOB APOBEC3B APOM ARC ARHGDIB ARHGEF35 ARID5B ARL9 ARMH4 ARNT2 ARRB1 ARSL ART4 ASAP2 ASB9 ASCL1 ASIP ASMTL ATAD3B ATP1B2 ATP5MK ATP8B3 B3GLCT B4GALT6 BAMBI BCL6B BCORL1 BGN BHLHE40 BHMT BIK BLVRB BMP5 BMPER BOC BORCS6 BORCS8-MEF2B BRICD5 BST2 BTBD17 C11orf71 C16orf89 C19orf33 C1QTNF4 C1QTNF5 C1RL C22orf15 C2CD4B C5 CA2 CA5B CACNA1S CACNG7 CACUL1 CALCB CALCR CAMK2N1 CAPN11 CAPN13 CARD9 CAV1 CAV2 CBARP CBLC CBLN2 CBR1 CBX4 CBX7 CCDC134 CCDC152 CCDC169 CCDC181 CCDC3 CCDC81 CCDC92 CCK CCL2 CCNJ CCR7 CD19 CD55 CD93 CDC14C CDC42EP3 CDC42EP5 CDH10 CDH11 CDH13 CDH5 CDHR1 CDX1 CDX2 CDX4 CER1 CES1 CFTR CGAS CH25H CHAC1 CHD5 CHGA CHP2 CHST2 CHST8 CHURC1 CIART CIDEB CIMAP1D CLC CLCF1 CLDN1 CLDN11 CLDN5 CLEC11A CLEC14A CLIC6 CLIP3 CLTC CNIH3 COL15A1 COL1A1 COL22A1 COL2A1 COL3A1 COL5A1 COL5A2 COL6A1 COL6A3 COL7A1 COLEC12 COX7A1 CPNE4 CPS1 CRHBP CRTC1 CRYAB CRYBA4 CRYBB2 CRYGD CSPG4 CSRP1 CST1 CST6 CTAGE6 CTCFL CTHRC1 CTNNA2 CTNND2 CTSF CUZD1 CX3CL1 CXCL14 CXCL5 CXCR4 CYGB CYP26A1 CYP27A1 CYP4F22 CYP51A1 DACT3 DAZL DCN DDB2 DDIT3 DDIT4 DDTL DDX25 DDX60 DEPP1 DHDH DIO3 DKK1 DKK4 DLK1 DLL1 DLX1 DLX5 DNAAF3 DNAH2 DNAJA4 DNER DOCK11 DOK4 DOT1L DPEP3 DPPA5 DRD4 DUSP23 DYNAP EBF3 ECEL1 ECHDC3 ECM1 ECRG4 EDIL3 EDN1 EDNRA EDNRB EEF1A2 EFHD1 EFNA1 EFNB1 EGFLAM EGLN3 EGR1 EGR2 EHMT1 EIF1AY EMILIN1 EMP1 ENDOD1 ENG EOMES EPAS1 EPHB3 EPSTI1 ESAM ESPNL EXPH5 F10 F12 FAAH FABP6 FADS6 FAM107A FAM162A FAM199X FAM20A FAM24B FAM53A FAM89A FBXL13 FBXL16 FBXO36 FCGBP FEZF2 FGD5 FGF11 FGF17 FGF8 FGFBP1 FHOD3 FILIP1 FLNC FLRT2 FMOD FOSB FOSL1 FOXA1 FOXC1 FOXD1 FOXF1 FOXQ1 FREM1 FRZB FSTL5 FXYD6 FZD6 GABBR2 GABRP GAD1 GAL GALR2 GARIN1B GAS1 GATA2 GATA3 GATA4 GATA5 GBP4 GBX2 GDF15 GDF3 GJA4 GJB2 GJB4 GLIPR1 GLIPR1L1 GMPR GNA14 GNA15 GNG11 GNG12 GNG8 GPATCH2 GPR27 GPR37 GPR83 GPRASP3 GPX2 GRIN3B GRM3 GRM8 GRP GRPR GSC GSTM1 GSTT2 GSTT2B GTF2H2 GYPB GYPE H1-0 H2AC6 H2BC11 H4C8 HAND1 HAPLN1 HAS2 HCLS1 HDAC4 HES3 HES4 HES5 HEY1 HEYL HHEX HLA-DPA1 HLA-DRB1 HLX HMOX2 HMX2 HOXA10 HOXA13 HOXA5 HOXA6 HOXA9 HOXB2 HOXB5 HOXB7 HOXB8 HOXC8 HOXC9 HOXD11 HOXD3 HPDL HPGD HRC HRK HS3ST2 HSD17B14 HSPB2 HTRA1 IAH1 ICAM2 ICOSLG ID4 IDO1 IER3 IFI16 IFT140 IGF1R IGFBP1 IGFBP5 IGFBP7 IGFL3 IGSF5 IL1RAPL1 IL6 ILDR1 INHBA INKA1 INPP5J INSIG1 INSM1 IRAK2 IRX3 ISL1 IZUMO2 JMJD7 KANK4 KDM4D KDM5C KDM5D KEL KIF17 KIRREL1 KLF9 KLHL15 KRT7 LAG3 LAMA2 LAMP5 LAPTM5 LAX1 LCAT LCN15 LCP1 LDOC1 LEF1 LEFTY1 LEFTY2 LEMD1 LGALS12 LGALS7 LGI1 LHX1 LHX2 LHX4 LHX5 LHX8 LIAT1 LIFR LIPG LIX1 LIX1L LMO1 LMO2 LOX LOXL4 LPAR6 LPCAT2 LPL LRFN5 LRIG3 LRRC15 LRRC32 LRRC4B LRRC4C LRRC61 LRRN3 LRRN4 LSM11 LSMEM1 LTBR LUM LYL1 LYPD6B MACROD1 MAMDC4 MAOA MAP3K14 MAP3K8 MAP7D2 MARCHF11 MARCHF4 MAST1 MCC MCOLN3 MDGA2 MDM4 MEDAG MEIOB MESP1 METRN METTL27 MFAP4 MFAP5 MFF MFNG MICA MINDY4 MIXL1 MKX MLF1 MMP2 MMP23B MOXD1 MPZ MRM1 MSTO1 MSX1 MSX2 MT1A MT1F MT1G MT1H MT2A MVK MVP MX2 MXRA5 MXRA8 MYBPC2 MYL10 MYL11 MYL4 MYL7 MYOF MYOM2 MYORG MYOZ1 MYRF NAALADL1 NANOG NANOS3 NCCRP1 NECAB1 NECAB2 NFIX NID1 NID2 NKAIN4 NKX2-5 NKX3-2 NLGN3 NLRP2 NNAT NNMT NODAL NOMO3 NOS1AP NOS3 NOTCH4 NPAS1 NPAS4 NPPB NPTX1 NPY NR2F1 NR4A2 NRN1L NRP1 NRP2 NRTN NT5M NXT2 OAF OBSCN OBSL1 ODAD3 OPN3 OR11L1 OR13C4 OR52A1 OR7G2 OTX1 PADI3 PAPLN PAPPA PARP16 PCBP3 PCDH10 PCDH19 PCDH20 PCDHA11 PCDHA4 PCDHB5 PCP4 PCSK1 PCSK9 PDE1B PDGFC PDGFRA PDLIM3 PDPR PECAM1 PEG3 PENK PGA5 PGAM2 PGF PGM5 PGPEP1 PHETA2 PHLDA2 PHLDA3 PITX1 PITX2 PKIB PLA2G2A PLA2G2C PLA2G4C PLA2G7 PLAAT4 PLAC8L1 PLD1 PLD6 PLEKHA4 PLEKHA6 PLK2 PLPP7 PLVAP PLXNA2 PMP22 PMS1 PNPLA7 PNPO POMZP3 PON3 PPFIA4 PPM1N PPP1R17 PPP1R3D PRICKLE1 PROP1 PROS1 PRPH PRPH2 PRR22 PRR5L PRRX1 PRSS2 PRSS3 PSTPIP1 PSTPIP2 PTCHD1 PTH1R PTH2 PUS7L PVALB QNG1 RAB11FIP4 RAB25 RAB29 RAB33A RAB33B RAB3IL1 RAB40B RAB7B RAI1 RASGRP2 RASGRP3 RASIP1 RAX RCSD1 RERG RFTN2 RGCC RGPD6 RGS1 RGS4 RGS5 RGS7 RHOBTB3 RHOH RIN2 RIPPLY3 RIT2 RND1 RNF144B RPA4 RPH3AL RPL22L1 RRAS RRM2 RSPO3 RTP1 RYR2 S100A1 S100A6 S1PR3 S1PR5 SACK1E SALL1 SAMD3 SATB2 SBSPON SCG2 SCG5 SCRG1 SCX SDR42E1 SEC14L2 SEC14L4 SEC14L5 SEPTIN7 SERPINE1 SERPINE2 SERPINF1 SFN SGMS2 SHD SHFL SHISA3 SIRT4 SIX3 SIX6 SLC13A5 SLC15A4 SLC16A3 SLC1A1 SLC22A15 SLC2A6 SLC35D3 SLC35G2 SLC39A8 SLC46A3 SLC47A1 SLC52A3 SLC7A11 SLC7A14 SLC9A2 SLC9A9 SLCO2A1 SLCO4C1 SLFN11 SLFN12 SLFN13 SLIT3 SLITRK1 SLITRK3 SLITRK4 SLITRK5 SMAD6 SNAI2 SNORC SOHLH2 SOX15 SOX17 SOX18 SOX21 SOX7 SOX9 SP5 SPACA9 SPAG4 SPIB SPINK1 SPNS2 SPOCD1 SPP1 SPSB1 SRPX2 SRR SST ST6GALNAC2 ST6GALNAC5 ST8SIA2 STIMATE STMN2 SUDS3 SULF1 SVEP1 SVOPL SYNDIG1 SYNGR3 SYP SYT11 TAAR5 TAC3 TBC1D2 TBX2 TBXT TCEA3 TCERG1L TCF24 TEF TFF3 TFPI TFPI2 TGFBI TGM6 THBS2 TIMP3 TIMP4 TM4SF1 TMEFF2 TMEM100 TMEM119 TMEM132D TMEM163 TMEM187 TMEM204 TMEM229A TMEM266 TMEM54 TMEM63A TMEM88 TMOD1 TMT1A TNC TNFAIP2 TNFRSF1B TNFSF9 TNMD TNNC2 TNNI3 TOX TRIL TRIM22 TRIM38 TRIM61 TRIM67 TRPS1 TRPV2 TRUB1 TSHZ1 TSPAN10 TSPYL5 TTC29 TTLL6 TTR TTYH1 TUSC1 TWIST1 TXNIP TXNL1 UCMA UFSP1 UNC5D UPK1A USHBP1 USP36 UTF1 VASH1 VEGFC VWF WARS2 WDR86 WFIKKN1 WLS WNK2 WNT10B WNT3 WNT3A WNT4 WNT5A WSB2 XK ZCCHC12 ZDHHC19 ZFHX4 ZFP3 ZIC5 ZMYND15 ZNF135 ZNF177 ZNF248 ZNF254 ZNF280D ZNF311 ZNF439 ZNF467 ZNF471 ZNF502 ZNF521 ZNF551 ZNF558 ZNF559 ZNF560 ZNF572 ZNF662 ZNF667 ZNF705G ZNF71 ZNF785 ZP3
Column: mmc4.xlsx-Sheet1-Table_S3_The_top_1_000_genes_showing_the_largest_variance_in_gene_expression_between_all_PSC_lines
Caption: top 1,000 genes showing the largest variance in gene expression between all PSC lines (**Table S3**)  Table S3. The Top 1,000 Genes Showing the Largest Variance in Gene Expression between All PSC Lines, Related to Figures 3 and S4

Genes (236): A4GNT ABCG5 ACP3 ADAM7 ADCY4 ADGRG5 ADORA2A AMBRA1 ANKRD1 AP3B2 ARHGAP20 ASMT ATF1 ATP2A3 BCL6B BOLA2B BSPH1 C10orf62 C11orf71 C19orf33 CA6 CACNA1S CACNA2D3 CACUL1 CBLN2 CCDC181 CCK CCR1 CD27 CD7 CD93 CDC27 CDH5 CDX2 CEP120 CEP290 CFAP61 CH25H CHST11 CITED1 CIZ1 CLEC18C CLTC CNKSR2 COL22A1 COL3A1 CPNE2 CRIP3 CRTC1 CRYAB CRYBA1 CRYGD CSMD1 CTAGE6 CXCR1 DEFB106B DEFB118 DENND1C DISP1 DLX1 DPEP3 DUX3 EDIL3 EFNB1 EHHADH EMID1 EMP1 ENPP4 EPS8L2 ESAM EXOC3L2 FADS6 FAM91A1 FXYD7 GAGE12H GALNT5 GALR2 GATA4 GCGR GINS1 GJA4 GPD2 GPR150 GPX2 GUCA2A GYS1 H2AC15 HAVCR1 HDX HOXA5 HOXC4 HOXC8 HOXD1 HPGDS HPX HSPB2 IFIT2 IFNA21 IFNL2 IGFBPL1 IL20RB IL3RA IRAK2 ISM1 ITGA10 ITGAM ITPR1 KCND2 KDM5C KRT7 KRT72 KRT9 KRTAP12-1 LAMB4 LEKR1 LGALS13 LGALS3 LGALS7 LHX1 LPAR6 LPL LRRC69 LSM11 LTBP2 MAGED4 MARCHF9 MAST4 MECP2 MED13L MED21 MFNG MIEN1 MT3 MX2 MYH6 MYRIP NFIX NOMO3 NUDCD1 NUTM1 OBP2A OR11L1 OR1F1 OR2A14 OR2A25 OR4S1 OR51A2 OR7G2 OR9I1 OTP OXT PARP16 PATE1 PCDH19 PECAM1 PGAM2 PHOX2A PLA2G2C PLCH1 PPP1R14C PRIM2 PSTPIP1 PTCHD1 PYY RALYL RANBP2 RASL11A RBM33 RFPL3 RGS13 RHOH RILP RIN2 RORB RP2 RPA4 RTP1 RTP5 RUMY4 S100A6 SAMD10 SBNO1 SEC14L3 SEC24A SEMA3G SHBG SHISA3 SIRT6 SLAMF7 SLC1A6 SLC2A4 SLC43A1 SLC52A3 SLC5A11 SLITRK2 SNX9 SUPT7L TBX21 TCERG1L TCHH TCIM TFPI2 TLL1 TMEM132D TMEM204 TNFRSF11A TNMD TONSL TRIM59 TSHZ1 TSPAN15 TTC7B TXNL1 UBA7 UFSP1 USHBP1 USP19 USP47 USP53 VAX1 WDR72 WNT4 WWTR1 XDH YTHDC2 ZCCHC12 ZNF169 ZNF254 ZNF383 ZNF521 ZNF551 ZNF713 ZNF785 ZNF836 ZNF888 ZPLD1
Column: mmc3.xlsx-Sheet1-Table_S2_Differentially_expressed_genes_between_isogenic_F-_and_B-iPSC_lines_FC_cut_off_1
Caption: arbitrary FC cutoff >1 and identified 134–435 differentially expressed genes between isogenic iPSC lines (**Table S2**)  Table S2. Differentially Expressed Genes between Isogenic F- and B-iPSC Lines FC Cut Off >1, Related to Figure 1

Genes (122): ACKR5 ADAMTS2 ADGRF4 AGT AJAP1 APLNR APOA1 AQP2 ASCL1 ATP5MK C15orf62 C16orf86 CCNL1 CCR7 CD2 CD247 CD93 CDH10 CEND1 CGA CLC CLEC6A CLTC COL22A1 COL3A1 COX7A1 CST1 CTNNA2 CUZD1 DAZL DEPP1 DLL1 DLX1 DPEP3 EBF3 ELAPOR1 EPN3 ESR1 FNDC11 FOSB FOXD3 GARIN1B GIMAP4 GJA4 GJB4 GNAZ GPATCH4 GPR20 H4C15 HCN1 HOXC8 HSPB6 IFNAR1 INSM1 IRX5 ITIH1 IZUMO2 LCN15 LDOC1 LEF1 LEFTY1 LEFTY2 LRRC4 MAP3K7CL MIXL1 MPZ MYOM2 MYRF NLRP2 NOXRED1 NPTX1 OR52A1 OTX1 PCDH18 PCDHB5 PCP4 PIK3R5 PIP PLK3 POLN RAB7B RAX SCAMP4 SCFD2 SCRG1 SGPP1 SLC15A4 SLC22A5 SLC35D3 SLITRK4 SOX17 SOX18 SPATA6L SPTBN2 STK32C SULT1A4 SVOPL TBX2 TBXT TC2N TCERG1L TM4SF1 TMEM100 TMEM132D TMEM234 TMEM263 TRPS1 TSPY3 UBE2R2 UBXN7 UNC5D VWDE WNT10B WNT9B XYLB ZNF19 ZNF311 ZNF343 ZNF560 ZNF57 ZNF625 ZNF691
Column: mmc3.xlsx-Sheet1-Unnamed_1

Genes (97): ABHD1 ACKR5 ADAMTSL3 ALAD ALPK2 AMH APLNR APOA2 ARFRP1 ARHGAP5 ASH1L C19orf38 C4A CARD9 CFTR CHRNA10 CKMT2 CLEC4G CRISP2 CRYAB CSAG1 CYP26B1 CYP4F22 DDX20 DLX5 DMBX1 DNAJC5B ELMOD1 EPN3 EPX FCN1 FGL2 FHIT FIBCD1 FLI1 FMO4 GMFG GPR27 GRIN3B HAND1 HHEX HIRA HOXB8 IL1RAPL1 IPMK IRF4 KCNE3 KCNK17 KIR2DS4 LCP2 LRRC32 MDM4 MINDY2 MRGPRD MXRA8 MYRIP NEUROD1 NFIX NR2F1 OR2C3 OR2Z1 OR8D2 OVGP1 PAPLN PAPPA PEG3 PID1 PIK3AP1 PKHD1L1 PNPLA5 PPFIA4 PROP1 PSORS1C1 RBP2 RGL4 RGPD1 RGPD6 RNF39 RTP1 SCRN2 SECTM1 SFN SGMS1 SLC7A9 SLC9A2 SRRM4 TCF24 TEX12 TKTL1 TNFSF8 TRIM43 TTR USP35 WDR5B ZNF224 ZNF254 ZNF705G
Column: mmc3.xlsx-Sheet1-Unnamed_2

Genes (386): ACKR3 ACOT12 ACP3 ACSL1 ACVRL1 ADAMTS9 ADGRA2 ADGRE2 ADIRF ALDH1A2 ALPI ALPK2 AMIGO1 AMOTL1 ANKRD1 ANXA1 ANXA2 APC APLNR APOA1 APOA2 APOB APOLD1 AQP3 ARHGDIB ARID5B ARRB2 ART4 ASB9 ASCL1 ATP8B3 B3GNT6 BAMBI BGN BMP5 BPI BSPH1 CALCRL CAPN13 CCAR1 CCDC152 CCDC178 CCDC3 CCDC38 CCDC60 CCDC8 CCDC81 CCK CCL26 CD55 CD93 CDH11 CDH13 CDH5 CDX1 CDX2 CENPC CFAP210 CFAP96 CHGA CKMT2 CLEC14A CLSTN3 CLTC COL22A1 COL3A1 COL4A2 COL5A1 COL5A2 COL6A3 COLEC12 CPED1 CRHBP CRYBA4 CRYBB3 CRYGD CRYGS CST1 CTHRC1 CTSO CUZD1 CXCL14 CXCL5 DACT1 DACT3 DKK1 DLX5 DMRT3 DNAH2 DOK4 DPEP3 EBF3 EDN1 EFNB1 EHF ELF4 EMILIN1 EMP1 EMSY EOMES EPAS1 EPSTI1 ESAM ETV3 FABP6 FAM24B FAM43A FAM78B FAM89A FBN1 FBXW10 FCHO2 FLNC FMNL1 FMOD FN1 FOXC1 FOXD1 FOXF1 FOXP3 FOXQ1 FUT2 GAGE7 GALNT8 GASK1B GATA2 GATA3 GATA4 GATA5 GBP4 GGTLC2 GIMAP4 GJD3 GLYATL2 GNG11 GNG8 GPR150 HAND1 HAND2 HAPLN1 HAS2 HEY1 HHATL HHEX HLX HMOX2 HMX2 HOGA1 HOPX HOXA10 HOXA13 HOXA5 HOXA6 HOXB2 HOXB5 HOXB7 HOXB8 HOXC13 HOXC8 HOXC9 HOXD11 HS3ST5 HSF1 HSPB2 HTR1E HTRA1 ICAM2 IFI16 IFTAP IGF1R IGFBP7 INKA1 INPP4B ISL1 ITGA8 ITIH2 KCTD20 KDM5C KIFAP3 KITLG KLHL2 KYNU LAMB1 LCP1 LDOC1 LEF1 LGALS3BP LHX1 LHX5 LIFR LIPG LMO2 LOX LRFN5 LRGUK LRRC32 LRRC4 LRRC4B LRRN4 LSM11 LUM LYL1 LYPD2 LYPD6B MAP1LC3C MAP3K5 MASP1 MBNL2 MEF2C MEIOB MESP1 METTL8 MIXL1 MMP2 MMP28 MRTFB MSX1 MSX2 MT1F MT1G MYBL2 MYL4 MYL7 MYOF MYOM2 NFIX NID2 NKX2-5 NLRP2 NNAT NNMT NPPB NPR1 NPTX1 NPY NR2F1 NR2F2 NRARP NRG3 NRGN NRP1 NT5DC3 OAF OLFM2 OR5M9 OSR1 OXER1 P2RY1 PAPPA PCBP3 PCDHA11 PCDHB5 PDGFRA PDGFRB PECAM1 PENK PGA5 PGF PGM5 PITX1 PITX3 PKHD1L1 PLA2G12A PLAGL1 PLEKHA8 PLVAP PMP22 PODN POSTN POTEG POU4F1 PRKCE PRRX1 PSTPIP1 PTCH1 PTH1R RANBP2 RASGRP1 RASGRP3 RASSF8 RAX RBMS2 RFTN2 RGCC RGS1 RGS4 RGS5 RHOBTB3 RIN2 RNF212 RSPH10B2 RSPO3 SCN4B SCRG1 SCUBE1 SEMA3C SERPINF2 SH3TC1 SHH SIPA1L2 SLC15A4 SLC46A3 SLCO2A1 SLIT3 SLITRK4 SMAD6 SNAI2 SNORC SNPH SOX17 SOX18 SPAG4 SRPX2 SSPN SVEP1 SYCE1L SYT11 SYT16 TAAR5 TAF7L TAMALIN TAS2R9 TBX2 TBX21 TBXT TCEA3 TCEAL5 TCEAL7 TCERG1L TCF24 TEDDM1 TENT5C TFPI2 TGFBI TGM6 TIMP3 TM4SF1 TMEM100 TMEM117 TMEM119 TMEM132D TMEM204 TMEM229A TMOD1 TMPRSS2 TNFRSF1B TRIM38 TRIM61 TRIM67 TRPC4 TSHZ1 TTC33 TTR TWIST1 UFL1 UGT2B11 UNC5D UPK1A USHBP1 USP12 USP47 VEGFC VIM VPREB3 WIPF2 WLS WNT2 WNT3A WNT4 WNT5A WSB2 ZC3H12A ZNF157 ZNF251 ZNF420 ZNF467 ZNF471 ZNF488 ZNF559 ZNF560 ZNF572 ZNF574 ZNF649 ZNF667 ZNF71 ZNF862
Column: mmc3.xlsx-Sheet1-Unnamed_3

Genes (571): A1BG ABCC3 ABTB3 ACOT9 ADARB2 ADCY3 ADM2 ADSS1 AHRR AIFM1 AJAP1 AK8 ALG10 ALG13 ALK ALKAL2 ALOX12 ALOX12B AMOT ANK1 ANKRD65 APRT AQP1 AR ARHGAP23 ARHGAP36 ARHGAP39 ARHGAP6 ARHGEF16 ARL6IP4 ARSA ARX ASL ASPNAT ATF3 ATG16L2 ATG4C ATP6AP1 BAIAP2L1 BCOR BEX2 BEX3 BGN BIRC6 BMP6 BMP7 BOLL BTBD19 C17orf107 C18orf54 C19orf25 C1QL2 C1QTNF8 C1orf35 C21orf58 C2orf81 C3orf62 CABP7 CALML3 CASK CCDC144A CCDC160 CCK CCR4 CD27 CD37 CDC20 CDC25B CDC50B CDH23 CDH4 CELSR3 CFAP157 CFAP61 CFAP97 CFD CFLAR CHRDL2 CHRM5 CHRNB1 CHTOP CIART CIDEB CITED1 CIZ1 CLDN9 CNTN3 CNTN4 COASY COL20A1 COL26A1 COL9A3 COQ7 CORO6 CPAP CPN1 CPNE6 CR1L CRB2 CRISP2 CSMD1 CTDP1 CTH CTHRC1 CTSZ CYB561 CYLC2 CYP1A1 CYP26C1 CYP2E1 CYP2R1 CYP4F2 CYP4F22 CYP4F3 CYTH2 DAB2IP DACH2 DAW1 DDX3X DDX54 DECR2 DENND2D DES DEXI DGKA DIRAS2 DKC1 DLGAP3 DMRT2 DNA2 DNAAF3 DNAJA2 DOCK11 DPM2 DPP7 DRD1 DRD4 DSP DUSP22 DUXA DVL1 ECHDC2 EFNA2 EFNB1 EGFL7 EHBP1L1 EIF4E3 ELAVL2 ELAVL3 ELF4 ELFN2 EN1 ENPP6 EPOP EPS15L1 EPS8L2 ERGIC1 ERICH1 ERVV-2 ESX1 ETNPPL EVX1 EXT1 FAM167A FAM180B FAM199X FAM3A FAM47C FANK1 FBRSL1 FBXO34 FCGR1A FEM1B FGD1 FIGNL2 FLT3LG FMN1 FOXC1 FOXN3 FZD10 GABRA5 GADD45G GARIN5A GAS6 GATA2 GDF1 GDNF GFUS GGN GJB5 GJB6 GLI4 GMEB2 GNAS GNL3L GOLGA1 GORASP2 GP5 GPR31 GPR50 GPR6 GPRC5C GRIA3 GRIN2C GRWD1 GSG1L GTF2IRD1 HAPLN4 HCN1 HCN2 HERC5 HIRIP3 HMG20B HMGB3 HOXA7 HOXC13 HPR HRC HS3ST1 HS6ST2 HSD17B10 HSF4 HSF5 HSPA2 HTR1A HTRA4 HVCN1 IAH1 ICAM3 ICAM5 IDO2 IER2 IFFO2 IFITM10 IL17RB IL32 INHBB INO80E INSIG2 INTS1 IRAK1BP1 IRF5 IRF6 IRS4 IRX4 IRX6 ISLR2 ISYNA1 ITSN2 KANK3 KAT6B KCNAB2 KCNIP2 KCNJ18 KCNN2 KIAA1614 KIF26B KIRREL1 KLF11 KLHDC4 KLHL15 KLHL17 KLHL34 KRT72 KRT8 KSR2 L1CAM LANCL3 LBX1 LCK LCN15 LETMD1 LGALS8 LMOD3 LOC389831 LPA LRRC24 LRRC61 LRRC73 LRTM2 LTB4R LVRN MADCAM1 MAFA MAP7D3 MATN4 MBNL3 MCTS2 MCUR1 MDGA1 MED25 MEIOB MEIS3 MEST MMP23B MN1 MNX1 MTMR1 MYO1C NAA20 NADK NALF2 NAP1L2 NBR1 NCOR2 NDUFS6 NEURL1 NEXMIF NHS NHSL2 NIPA2 NKAP NKD1 NKD2 NKPD1 NMNAT2 NOL4L NOXA1 NPFFR2 NR0B1 NR2F2 NR4A2 NTRK1 NUCLEOLIN OCA2 OLFML2A OLIG2 ONECUT3 OPCML OPRL1 OR10G7 OR2V2 OR6S1 OSGIN1 OTUD5 PALM PAQR4 PARK7 PAX2 PAX7 PCDH17 PCDH19 PCDHA12 PCDHA2 PCDHAC1 PCDHAC2 PCDHB1 PCDHGA7 PCDHGC3 PDE4A PDK3 PEAK3 PER3 PF4 PGBD5 PGGHG PGRMC1 PHLDB3 PIP5K1C PISD PJA1 PKP1 PLAT PLEKHH3 PLPP2 PLSCR2 PLXNB2 PNMA8B PODXL2 PPIF PPP2R2C PQBP1 PRCD PRDM9 PRSS36 PSMD1 PSMD4 PSTPIP1 PTCHD1 PTGER1 PTPN2 PTPRN2 PTPRS QSOX2 RAB33A RAB9A RABL6 RACGAP1 RAI2 RAP2C RBFOX1 RBM19 REV3L RGMA RHOXF2 RILPL2 RIMBP2 RMI2 RNH1 RPA1 RPS6KA3 RUFY1 RXRA S1PR1 S1PR5 SAC3D1 SACK1E SALL3 SAMD11 SBK2 SBNO2 SCML2 SCML4 SCN7A SCUBE3 SDCBP2 SDK1 SEMA6B SF3A3 SF3B5 SH3GL2 SH3KBP1 SHFL SHH SHISA8 SHROOM4 SIGLEC15 SIM1 SLC12A9 SLC15A3 SLC16A5 SLC16A8 SLC17A9 SLC18A2 SLC19A1 SLC26A1 SLC28A2 SLC38A4 SLC39A3 SLC43A2 SLC5A5 SLC6A1 SLC7A10 SLC9A3 SLFN11 SLITRK1 SMARCA1 SMARCA2 SMARCD2 SMCO1 SMURF1 SNAI2 SNAPC2 SNRPN SNX29 SOX3 SPATA31G1 SPATS1 SPIN4 SPRED3 SRGAP1 SRL SSNA1 STAG2 STMN3 STX4 SULT1A1 SUMO3 SUPT7L SUSD3 SYNGR3 SYT5 SYTL4 TAC4 TACC2 TAS1R2 TBC1D28 TBC1D3G TBC1D9B TBKBP1 TBX1 TCEA2 TCEAL1 TCF7 TDRD10 TEX35 TFAP2C TIGD3 TIMM13 TMEM121 TMEM164 TMEM204 TMEM239 TMEM259 TMEM47 TMEM88 TNFRSF1B TNFRSF25 TNFRSF8 TNFSF9 TNR TNS3 TOR2A TOR4A TRABD TRMT1 TRMT61A TSC22D3 TSSK6 TST TTC9B TUBA8 TUSC1 UACA UBA1 UBAP1L UBE2A UBL4B UCN UNC45A UNC93B1 UNCX USP42 USP9X VCF2 VPS4A VRK1 VSIG10L VWA5B2 VXN WDR45 WNT7B WWC3 YIPF6 ZC3H12D ZCCHC2 ZDBF2 ZFP36L1 ZFP36L2 ZFP42 ZIC3 ZMYM3 ZNF135 ZNF213 ZNF251 ZNF354C ZNF43 ZNF449 ZNF502 ZNF506 ZNF565 ZNF578 ZNF608 ZNF626 ZNF682 ZNF703 ZNF718 ZNF726 ZNF730 ZNF732 ZNF737 ZNF746 ZNF764 ZNF777 ZNF808 ZNF875 ZNF90 ZNF93 ZNF99 ZSCAN1 ZXDA
Column: mmc8.xlsx-Table_S5-Table_S7_Gene_regions_identified_by_nearest_TSS
Caption: we annotated the DMCs by assigning them to the nearest transcription start site (TSS) (**Table S7**)  Table S7. Gene Regions Identified by Nearest TSS, Related to Figure 3B

Genes (307): ABCG5 ABTB3 ACAA2 ACOT9 ACTG1 ADAT1 ADCY8 ADGRA1 ADGRB1 ADORA2B ADPRS AHNAK AHRR AIFM1 AIRE ALG10 ALOX15 AMER1 APOBEC3A ARHGAP4 ARHGEF10 ARID3A ARTN ASB13 ASPNAT AVPI1 BCL9L BCOR BEX2 C14orf180 C19orf25 CA4 CABP5 CACNA1H CATSPERZ CBX4 CCDC86 CCDC88B CD247 CD82 CDADC1 CDC20 CDCA2 CDCP2 CDH22 CDT1 CEACAM5 CHMP6 CHRNB2 CHTOP CILP2 CLK1 CNN2 COL18A1 COMT CRCT1 CSF3R CTIF CUEDC1 CYP26C1 CYP4F2 DACH2 DDX3X DEF8 DENND2A DENND6A DHH DMKN DPF1 DTNB DUSP22 EDAR EDN2 EFHD1 EFNA2 EFNB1 EGR3 EIF3B EIF4E3 EIF5 EMD EN1 ENGASE ENO2 EPHB1 ESM1 EVA1B FAIM2 FAM107A FAM3A FCHSD2 FGD1 FGF13 FLRT1 FOXD1 FZD10 GADD45B GATA2 GBGT1 GDF7 GFRA4 GHSR GK GLI4 GLRX3 GLS2 GNAS GPATCH4 GPC1 GPM6B GPR12 GPR157 GPR20 GPR25 GPRIN1 GRHPR GRIK3 GRIP2 GRWD1 GSDMA GTF2A2 GTF2H5 GXYLT2 HABP2 HAGHL HBQ1 HCN2 HERC2 HID1 HSD17B10 HTRA4 ICAM4 IFITM3 IGF2 IGFBPL1 IRX6 KCNQ1 KCNQ4 KCNT1 KCTD15 KIF26A KLC1 KLF15 KLHL25 L1CAM LIAT1 LRP5 LRRC32 LRTM2 LSP1 MAN1A1 MAPK13 MC1R MED12 MEGF9 METRNL MKNK2 MN1 MORF4L1 MORN1 MTNAP1 MTNR1B MVK MYEOV NALF2 NCCRP1 NDN NDUFB10 NHERF2 NHS NHSL2 NKAP NKD2 NKX2-5 NLRP6 NPPB NRARP NRF1 NTMT1 NUDT14 OSCAR OTOF PAX7 PCDH17 PDE2A PDSS1 PDZD4 PEPD PFKP PHACTR3 PHF21B PHLDA3 PITPNA PJA1 PKP1 PLA2G1B PLD6 PLK5 PLPP7 PLXNA1 POU3F2 PPIAL4D PPP1R14A PPP1R3F PRDM6 PRMT2IP PROP1 PRRX2 PRSS22 PTH1R PTH2 PTK7 PTPRU PYROXD2 RAET1L RALA RALGAPA2 RBFOX1 RBM20 RBM23 RBM47 RBSN RCN3 RETN RFX3 RHCG RIBC1 RIMS3 RIPK4 RPS6KA3 RPSA2 RSPO1 SAMD11 SCML1 SDC3 SECTM1 SERPINB8 SH3KBP1 SHISA7 SIM1 SLC16A3 SLC26A1 SLC35D3 SLC43A2 SLC7A10 SLC9A3 SMC1A SMCR8 SMIM12 SNAPC2 SOX17 SPC24 SPIRE2 SPTB SREBF1 SSR4 STAG2 STARD8 STK25 STMND1 SYCE2 SYNDIG1 SYT8 TBC1D16 TBL1X TCP11L2 TESC TFEB TIMP1 TMEM121 TMEM179 TMEM210 TMEM250 TNK1 TOR4A TRERF1 TRIM65 TRMT2B TRPM8 TSHR TSPAN9 TSPYL2 TSPYL5 TSSK2 TTC22 TTYH1 TXN2 TXNRD2 UBA1 UNCX UPF1 VMA22 WEE1 WFS1 WIPI2 WNK2 WNT4 WNT7A WNT7B WWC3 XIAP ZFP3 ZNF558 ZNF629 ZNF696 ZNF875 ZXDA
Column: mmc8.xlsx-Table_S5-Unnamed_2
Caption: we annotated the DMCs by assigning them to the nearest transcription start site (TSS) (**Table S7**)  Table S7. Gene Regions Identified by Nearest TSS, Related to Figure 3B

Genes (758): A1BG A4GALT AACS ABCA7 ABLIM2 ACAP1 ACKR1 ACOT11 ACOT9 ACP7 ACTG1 ACTL8 ACTL9 ADA ADAM11 ADAM32 ADAMTSL5 ADCYAP1R1 ADORA2B ADRA2C AGO2 AKNA ALDH1A3 ALDH3B1 ALG10 ALPP AMER1 AMMECR1 AMT ANKRD11 ANKRD30BL ANKRD33B APLN ARAP3 ARHGAP36 ARHGAP45 ARHGAP6 ARHGEF10L ARHGEF16 ARL10 ARMCX3 ARMCX4 ARRDC2 ARTN ARX ASAP2 ASCL2 ATF3 ATG4A ATP2A3 ATP2B3 ATP6AP1 ATP6AP2 AVPR1A B4GALNT3 BAGE4 BAIAP2 BAP1 BARHL1 BCL6B BCOR BEND7 BIN1 BLOC1S6 BLVRB BMF BMP7 BNIP3 BOD1L2 BSG BUD13 C10orf90 C12orf57 C14orf132 C14orf180 C16orf54 C16orf95 C17orf107 C19orf25 C1QTNF4 C1QTNF8 C2orf81 C4orf33 C8orf82 CA4 CABLES2 CACNA1H CACNA1I CACNA2D4 CALCR CALY CAMK2G CARHSP1 CASZ1 CATSPERZ CBFA2T3 CCDC167 CCIN CCK CCKBR CCNE1 CCNQ CCSER2 CD180 CD300A CD4 CD59 CD79B CD82 CD8A CDC34 CDH11 CDH8 CDKN1C CELF4 CELF5 CELSR1 CEP164 CES3 CFAP47 CFAP53 CFAP65 CFAP97 CFD CFP CHADL CHCHD2 CHD5 CHRDL1 CHRNA4 CHRNB1 CHST11 CHST12 CHST2 CHST7 CIMIP2C CIROZ CITED1 CIZ1 CLCN4 CLCN6 CLDN23 CLEC3A CLUH CNTN3 CNTN4 CNTN6 COL20A1 COL22A1 COL2A1 COL6A2 COMP CORO6 CPLX1 CPN2 CPNE9 CRABP2 CRIP2 CROCC CRYGD CSMD1 CSMD3 CSNK1G2 CTSF CTU1 CUX1 CWF19L1 CYP2D7 CYTH4 DAGLA DBP DDX3X DGKZ DIPK1C DLST DMRT2 DMRTA2 DNAJB6 DNAJC25 DNASE1L1 DOCK11 DPM2 DUSP8 DYNLT3 EFNA2 EFNB1 EGFL7 EIF3D ELF4 ELFN2 ELN ELOVL3 EMD EN1 EN2 ENOX2 ENTPD2 EPHB1 EPOP EPS8L1 EPS8L2 ERAS ERICH1 ERRFI1 ESPNL ETV2 ETV7 FA2H FAAP100 FAAP20 FAM120C FAM156B FAM53A FANK1 FAT1 FBLIM1 FBLN7 FBN3 FBXO34 FBXO7 FCGRT FGF18 FGF19 FGFR2 FGFRL1 FIBCD1 FIGNL1 FIGNL2 FMN2 FMNL1 FNDC1 FOXD1 FOXD2 FOXP4 FRMD1 FSCN2 FZD5 GADD45B GALNT9 GAPDH GARNL3 GAS7 GATA5 GBGT1 GDF1 GDF15 GDF7 GDI1 GFI1B GFRA4 GGTA1 GGTLC2 GLI2 GLS2 GLUD2 GNA14 GNAS GNAT1 GNL3L GPR137 GPR143 GPR25 GPR26 GPR35 GPR68 GPR84 GPRASP1 GPS2 GRHPR GRIA3 GRM2 GRWD1 GSDMC HAND2 HCFC1 HCN1 HCN2 HDAC8 HES4 HMGB3 HMX1 HOXA7 HR HRAS HRC HSPA6 HSPA9 HSPB6 HSPB7 HTATSF1 ICAM2 ICAM5 IFFO2 IFITM10 IFNL4 IFTAP IGSF1 IGSF9B IL11 INAVA INCENP INSIG1 INTS8 IPO13 IQSEC1 IQSEC2 IRAK1 IRF2BP1 IRS4 IRX2 ISM2 ITGB6 IZUMO2 JARID2 KANK3 KAT2A KAZALD1 KAZN KBTBD13 KCNA5 KCNH2 KCNH3 KCNK15 KCNK17 KCNK9 KCNN1 KCNQ1 KCNQ3 KDM4B KDM5C KHK KIAA0513 KIAA2013 KIF19 KIF26A KIRREL1 KLC1 KLC2 KLF13 KLF16 KLF2 KLHDC7A KLHL15 KLHL17 KLHL34 KLHL35 KRT3 L1CAM LAT2 LBP LGALS8 LGR6 LHX3 LINGO1 LMNA LMO1 LOC728743 LONRF3 LRFN1 LRRC3 LRRC47 LRRC73 LRRK1 LRRN2 LTBP2 LTBP3 LTBP4 MADCAM1 MAF MAFA MAFB MAGEF1 MALL MAMLD1 MAMSTR MAOA MAP2K3 MAP2K7 MAP3K13 MAP7D2 MAPK11 MAPK8IP2 MAST3 MBOAT2 MDFI ME1 MEAK7 MED12 MED16 MEDAG MELK MICALL2 MID1 MID1IP1 MID2 MKI67 MLLT10 MMEL1 MOK MORN1 MOS MRC2 MRGPRF MROH5 MRPL33 MRPL39 MS4A15 MSL3 MSX1 MUC2 MUL1 MVB12B MVK MYBBP1A MYO15B MYO1C MYOM2 NACC2 NADK NANOS3 NAPB NAT16 NBL1 NCAN NDRG4 NECTIN1 NEK2 NEMF NFIC NIPA2 NKAP NLRC5 NLRP6 NLRP7 NNAT NPFFR1 NPLOC4 NR2F2 NSMCE3 NTM NTMT1 NTNG2 NUCLEOLIN NUDT7 NUP210 NXNL2 OBP2A ONECUT1 ONECUT3 OPCML OPLAH OPRD1 OR10P1 ORC5 ORMDL3 OSCAR OSR2 OTOS OTUD1 OVOL2 PABIR2 PABIR3 PAPLN PASK PAX2 PAX7 PAX8 PAX9 PCDH19 PCDHGA10 PDE4C PDGFB PDHA1 PDZD4 PER3 PFN4 PGRMC1 PHKA2 PHPT1 PIDD1 PIEZO1 PIEZO2 PIM3 PIMREG PITX2 PJA1 PKIG PKP3 PLCH2 PLEKHA6 PLIN3 PLTP PLXDC2 PLXNB2 PNMA8B POMC PON3 PPIF PPP1R2C PPP1R3B PPP2R2C PPP2R5A PPP2R5C PRAF2 PRAM1 PRCD PRDM1 PRDM8 PRKCSH PRMT1 PROKR1 PROP1 PRPF18 PRR15 PSD PSMB2 PSMD1 PSMG3 PTCHD1 PTGER1 PTGES3L-AARSD1 PTH2 PTPRT PXDN PYGM RAB11FIP4 RAB33A RAB3A RAI2 RASIP1 RASSF1 RASSF5 RBFOX1 RBM33 RCOR1 REPS2 RFLNA RFPL2 RFX1 RHOU RHOXF2 RHPN1 RIMS4 RINL RNF113A RNF130 RNF19B RNF208 RNF223 ROBO3 RPA1 RPL10 RPL38 RPN1 RPS6KA1 RPS9 RPUSD1 RRAGA RRAGB RRAGC RTEL1 RTL8B RUFY4 RXRA SALL3 SAMD11 SAMD8 SAP25 SARDH SBK2 SC5D SCGB1A1 SCGB3A1 SCML2 SCML4 SCRIB SDK1 SEC14L1 SEC61A1 SECTM1 SEMA3F SFPQ SFSWAP SGSM1 SH3BGRL SHD SHH SHISA8 SIGIRR SIRT4 SLC16A11 SLC17A9 SLC22A16 SLC25A51 SLC35B1 SLC35D3 SLC45A4 SLC61A1 SLC6A5 SLC6A8 SLC9A7 SLITRK1 SLITRK2 SMAD6 SMARCC1 SMIM17 SMNDC1 SNAI3 SNURF SOCS3 SOWAHD SOX1 SOX17 SPART SPEF1 SPIN4 SPNS2 SREBF1 SRL SRPX SRRM3 SRRM4 SRXN1 SSTR5 SSUH2 ST14 ST6GALNAC6 ST8SIA4 STAG2 STK32C STX1B STX2 SUCO SUV39H1 SYNE3 SYNGR2 SYNPO SYP SYT11 SYT6 SYTL4 TACC3 TAF9B TAFA3 TAFA5 TAS1R2 TBC1D16 TBC1D21 TBCD TBX3 TCEA2 TCEAL5 TCERG1L TCF15 TEKT2 TEX26 TEX35 TFAP2C TFCP2L1 TIMM8A TJP3 TLE4 TMEM132E TMEM165 TMEM187 TMEM229B TMEM270 TMEM61 TMPRSS13 TMSB15B TNFRSF8 TNIP2 TNNI2 TNP1 TONSL TOR4A TOX TP73 TPGS1 TRAPPC9 TRIM64C TRIM67 TRMU TRNP1 TRPM4 TRRAP TSC22D3 TSNARE1 TSPAN17 TSPYL5 TTC34 TTLL10 TTLL2 TUBA3C TUBA3E TYMP U2AF1 UACA UBAP1L UBE2I UBE2Q1 UNC5D UNCX USF2 USP11 USP9X UTF1 UTRN VAMP3 VAT1L WDR18 WDR45 WHRN WIPI2 WNT4 WNT7B WT1 WTIP WWC3 YDJC YIPF6 YPEL3 ZBTB18 ZBTB39 ZBTB7A ZC3H12B ZC3H12D ZCCHC12 ZCCHC13 ZFP28 ZFP92 ZIC3 ZIM3 ZMIZ1 ZMYM3 ZMYND8 ZNF273 ZNF287 ZNF414 ZNF438 ZNF449 ZNF469 ZNF532 ZNF562 ZNF565 ZNF568 ZNF606 ZNF667 ZNF726 ZNF730 ZNF764 ZNF787 ZNF789 ZNF835 ZNF850 ZNHIT2 ZSCAN18 ZSWIM9
Column: mmc8.xlsx-Table_S5-Unnamed_3
Caption: we annotated the DMCs by assigning them to the nearest transcription start site (TSS) (**Table S7**)  Table S7. Gene Regions Identified by Nearest TSS, Related to Figure 3B

Genes (24): ADAP1 CASZ1 DLG3 FAM47C FGF12 GDF7 GPC4 KCNH2 LONRF3 MEST MN1 MYO1C NALF2 NDUFA1 NXT2 PGRMC1 POU3F4 SORCS1 THOC2 UBE2A UTP14A WDR13 WNT7B ZXDB
Column: mmc8.xlsx-Table_S5-Unnamed_5
Caption: we annotated the DMCs by assigning them to the nearest transcription start site (TSS) (**Table S7**)  Table S7. Gene Regions Identified by Nearest TSS, Related to Figure 3B

Paper: PMC4750096
